Paper: PMC10782270
Source: Rummagene, which extracts columns of genes from supplementary tables. Genes are given as human symbols even where the study used another organism, and not in the table's order.

Column: OS-16-183-s001.xlsx-DATA-Unnamed_2
Caption: NAT to HUC‐MSCs, a total of 57 target proteins were identified (Fig. 2A, Supplementary **File S1**)  File S1. The 57 target proteins of NAT identified in HUC‐MSCs  Click here for additional data file
Genes (57): ABCB1, ABCB11, ABCC1, ABCC10, ABCC11, ABCC2, ABCC3, ABCC4, ABCC9, ABCG2, ADAMTS4, BMP5, BMPR1B, BMPR2, CASP3, CDK5, CEL, CHI3L1, CREB3L2, DAPK1, EDN1, EPYC, ESRRA, FABP6, GHR, GMNN, GPBAR1, HAPLN1, LACTB, LIN28A, MAPK3, NFKBIA, NOG, NR1H4, NR3C1, PARP14, PLA2G1B, PRKAA2, SLC10A1, SLC10A2, SLC16A1, SLC22A1, SLC22A6, SLC22A7, SLC22A8, SLC51A, SLCO1A2, SLCO1B1, SLCO1B3, SLCO1C1, SLCO2B1, SLCO3A1, SLCO4A1, SMAD5, STAT1, TENM3, TFRC
